Gene lists read by software from the paper's tables and supplementary files (Rummagene). Names were converted to human gene symbols, whatever the organism studied; row order is not kept.

Genes (6): DSC2, DSC3, IGF2BP1, NOVA1, PTPRK, TUSC3
Column: 41388_2021_Article_1923.nxml--ETV6-RUNX1
Caption: non-haematological cancer, medulloblastoma. This CNS tumour comprises four molecularly defined subgroups (WNT, SHH, Group **3**)  Candidate SSV genes identified in medulloblastoma subtypesGene symbolLINC01124LRP4MIR193ANKD1PHETA2RASIP1SYK

Genes (5): LRP4, NKD1, PHETA2, RASIP1, SYK
Column: 41388_2021_Article_1923.nxml--WNT

Paper: PMC8376645
